Paper: PMC5770414
Source: Rummagene, which extracts columns of genes from supplementary tables. Genes are given as human symbols even where the study used another organism, and not in the table's order.

Column: 41598_2018_Article_19339.nxml--Unnamed_0
Caption: Total RNA was extracted with Trizol (Life Technologies). Reverse transcription was performed using **2**  Primers used to mRNA expression analysisBMI1SLUGSNAILE-CADSOX9EZH2CD44CD24ALDH1TGF-βC/EBP-βFOXO-3a18S
Genes (8): SOX9, BMI1, EZH2, CD44, SNAI1, ALDH1A1, SNAI2, CD24
